Paper: PMC9496833
Source: Rummagene, which extracts columns of genes from supplementary tables. Genes are given as human symbols even where the study used another organism, and not in the table's order.

Column: cells-11-02879.nxml--Inflammatory_Markers
Caption: 0.0001, and MyD88 (β = 2.036; p = 0.019) were independently associated with dectin-1 (**Table 4**)  Multi Linear Regression analysis, with Dectin-1 as a dependent variablePredictor VariableCCR5CCL20TLR2MyD88
Genes (13): CD163, CD68, CD86, IRAK1, IRF3, IRF5, TLR10, TLR2, TLR3, TLR4, TLR7, TLR8, TLR9
